Source: Rummagene, which extracts columns of genes from supplementary tables. Genes are given as human symbols even where the study used another organism, and not in the table's order.

Genes (8): NFKB1 IL1B ITGAX CCR7 CD163 IFNG CD274 GZMB
Column: v1.xml-Table_1-Gene

Genes (13): IL1B CD274 VSIG4 TNFRSF9 IRF4 NFKB1 CCR7 SPP1 GZMB TIMP1 IFNG LRG1 IL1R1
Column: v1.xml-Table_2-Biomarker

Genes (9): TIMP1 CD274 VSIG4 CCR7 GZMB IRF4 LRG1 NFKB1 SPP1
Column: v1.xml-Table_3-Biomarker

Paper: PMC13656918
